Paper: PMC5806898 (part 1 of 2)
Gene lists read by software from the paper's tables and supplementary files (Rummagene). Names were converted to human gene symbols, whatever the organism studied; row order is not kept.

Column: pbio.2004411.s004.xlsx-EXPT_data-Gene_names
Caption: their abundance does not change significantly in AP-5–deficient cells. Data can be found in **S2 Data**  Proteomic analysis of a vesicle-enriched preparation from SILAC-labelled AP5Z1 knockout cells lines.The fold change (control:KO) was calculated for each protein for both knockout lines (AP5Z1_KO1 and AP5Z1_KO2) in 2 biological repeats and the results averaged. Proteins were ranked from the highest to lowest ratio. The top 5 hits are all Golgi-associated proteins. A number of other potentially interesting proteins are highlighted by asterisks. These include several lysosomal hydrolases that are mutated in lysosomal storage diseases (GBA, HEXA, GNS), lipases (PLD1, DAGLB), proteins associated with either endosomes (TBC1D5, PIK3R4, SORT1) or lysosomal positioning (BORCS6, ARL8A, ARL8B), and proteins associated with neuronal function (ATXN10, SYNGR3). KO, knockout; SILAC, stable isotope labelling of amino acids in cell culture; SORT1, sortilin.(XLSX)  Click here for additional data file
Genes (687): AARS1 ABCB6 ABCE1 ABCF1 ABCG2 ACP2 ACTR3 ADAM15 ADAM9 ADRM1 ADSL AFG2A AFG2B AFTPH AGL AGTRAP AHCY AHCYL1 AIMP1 ALDH16A1 ALDH3B1 ALDOA ALDOC ALPP AMPD2 ANP32A ANXA1 ANXA11 ANXA2 ANXA4 ANXA5 ANXA6 ANXA7 AP1B1 AP1G1 AP1M1 AP1S1 AP1S2 AP2A1 AP2A2 AP2B1 AP2M1 AP3B1 AP3D1 AP3M1 AP3S1 AP4B1 AP4E1 AP4M1 APEX1 ARCN1 ARF3 ARFIP1 ARFIP2 ARHGAP1 ARHGAP17 ARL8A ARL8B ARPC1B ARPC4 ARRDC1 ASS1 ATG9A ATL2 ATP11C ATP1A1 ATP1B1 ATP1B3 ATP2B1 ATP2C1 ATP6V0A1 ATP6V0A2 ATP6V0D1 ATP6V1A ATXN10 BAG2 BAIAP2L1 BASP1 BCAM BLOC1S1 BLOC1S3 BLOC1S4 BLOC1S5 BORCS6 BSG BTF3 BUB3 BYSL BZW1 BZW2 C17orf75 CACYBP CAP1 CAPG CAPZA1 CAPZB CCDC124 CCT2 CCT3 CCT4 CCT5 CCT6A CCT7 CCT8 CD109 CD44 CD47 CD55 CD59 CD63 CD81 CD9 CDC42 CFL1 CLCN7 CLIC1 CLINT1 CLTA CLTB CLTC CLTCL1 CNP COPA COPB1 COPB2 COPE COPG2 COPS3 COPS4 CPD CPNE3 CPNE8 CSE1L CTNND1 CTSD CUL1 CXADR CYFIP1 DAGLB DARS1 DCTN2 DDB1 DDX19A DDX20 DDX3X DENND4C DERA DHX9 DLAT DMD DNAJA1 DNAJA2 DNAJB1 DNAJC13 DNAJC2 DNAJC6 DNAJC7 DNASE2 DNM1L DNM2 DPYSL2 DSG2 DTNBP1 ECPAS EDIL3 EEF1A1 EEF1B2 EEF1E1 EEF1G EEF2 EGFR EHD1 EHD2 EHD4 EIF1AX EIF2A EIF2D EIF2S1 EIF2S2 EIF2S3 EIF3A EIF3C EIF3D EIF3E EIF3F EIF3G EIF3I EIF3J EIF3K EIF3L EIF3M EIF4A1 EIF4B EIF4G2 EIF5A EIF6 EML4 ENO1 EPB41L2 EPM2A EPRS1 ETF1 EZR F11R FAM91A1 FARP1 FARSA FARSB FASN FEN1 FERMT2 FKBP3 FKBP4 FLOT1 FLOT2 FNBP1L FSCN1 FYN G6PD GAK GALNT2 GAPDH GAPVD1 GBA1 GBF1 GDI2 GEMIN4 GEMIN5 GFPT1 GGA2 GLG1 GNA11 GNA13 GNAI1 GNAI2 GNAI3 GNAQ GNAS GNB1 GNB2 GNG12 GNL1 GNS GOLIM4 GOLM1 GPI GYS1 HARS1 HDLBP HEATR5B HEXA HIP1 HIP1R HLA-A HNRNPC HNRNPK HNRNPU HOMER3 HPD HSP90AA1 HSP90AB1 HSP90B1 HSPA1A HSPA4 HSPA5 HSPA8 HSPD1 HSPH1 HTATIP2 IARS1 ICAM1 IGF2R ILF2 ILF3 IMPDH1 IMPDH2 IPO5 IPO7 IPO9 IQGAP1 IST1 ITGAV ITGB1 ITGB5 KARS1 KIAA0319L KIF13A KIF5B KLC1 KPNB1 KRAS L1CAM LAMP1 LANCL1 LARP1 LARS1 LASP1 LDHA LDHB LDLR LLGL2 LMAN2 LMBRD2 LNPEP LRRC47 LTV1 LYN M6PR MAP4 MARCKS MARCKSL1 MCAM MCM3 MELTF MET METAP1 MSN MTHFD1 MTMR6 MYO1B MYO1C MYO1E MYOF NAA10 NAA15 NAA16 NAA20 NAA25 NAA30 NAA50 NACA NAP1L4 NAPA NAPG NARS1 NCKAP1 NCSTN NECTIN2 NHERF1 NME1-NME2 NMT1 NOB1 NOTCH2 NPC1 NPR1 NRAS NSF NUCLEOLIN NUMB OCRL P4HB PA2G4 PAAF1 PABPC1 PACSIN2 PACSIN3 PAICS PALM PCBP1 PCBP2 PCDH7 PCYT1A PDAP1 PDCD4 PDCD6 PDCD6IP PDIA3 PFKL PFKM PGK1 PHGDH PHKA2 PHKB PHKG2 PI4K2A PICALM PIK3C2A PIK3R4 PKM PKN2 PLA2G4A PLCB3 PLD1 PLOD2 PLS3 PLXNA1 PLXNB2 POR PPAT PPIB PPP1CB PPP1R3D PPP2R1A PRDX6 PRMT5 PRPS1 PRPS2 PRPSAP1 PRPSAP2 PRSS56 PSAT1 PSMA1 PSMA2 PSMA3 PSMA4 PSMA5 PSMA6 PSMA7 PSMB1 PSMB2 PSMB3 PSMB4 PSMB5 PSMB6 PSMB7 PSMC1 PSMC2 PSMC3 PSMC4 PSMC5 PSMC6 PSMD1 PSMD11 PSMD12 PSMD13 PSMD14 PSMD2 PSMD4 PSMD6 PSMD7 PSMD8 PSME1 PSME2 PSME4 PTGFRN PTP4A1 PTPN11 PTPN9 PVR PYGB PYGL RAB10 RAB11B RAB12 RAB13 RAB14 RAB1A RAB1B RAB23 RAB2A RAB34 RAB35 RAB3GAP1 RAB3GAP2 RAB4A RAB4B RAB5B RAB5C RAB7A RAB8A RAB9A RABGEF1 RAC1 RACK1 RAD23B RALA RALB RAP1B RARS1 RBX1 RCC2 RDX RHOA RHOB RHOG RIOK2 ROCK2 ROR2 RPL10 RPL10A RPL11 RPL12 RPL13 RPL13A RPL15 RPL17 RPL18A RPL19 RPL21 RPL22 RPL23 RPL23A RPL24 RPL26 RPL27 RPL27A RPL28 RPL29 RPL3 RPL30 RPL31 RPL32 RPL34 RPL35 RPL35A RPL36 RPL36A RPL37A RPL4 RPL5 RPL6 RPL7 RPL7A RPL8 RPL9 RPLP0 RPS10 RPS11 RPS12 RPS13 RPS14 RPS16 RPS17 RPS18 RPS19 RPS2 RPS20 RPS21 RPS23 RPS24 RPS25 RPS26 RPS27 RPS27A RPS28 RPS3 RPS3A RPS4X RPS5 RPS6 RPS7 RPS8 RPS9 RPSA RPTOR RRAS2 RTCB RUSC1 RUVBL1 RUVBL2 SBDS SCAMP1 SCAMP2 SCAMP3 SCARB1 SCARB2 SCRIB SCYL2 SDCBP SEC13 SEC22B SEC23A SEC23IP SEC24C SEC31A SERBP1 SERPINH1 SH3GLB1 SKIC3 SLC12A4 SLC16A1 SLC16A3 SLC1A4 SLC1A5 SLC29A1 SLC2A1 SLC2A3 SLC30A1 SLC35B2 SLC38A1 SLC3A2 SLC44A2 SLC7A5 SMC4 SNAP23 SNAP29 SNAPIN SND1 SNX1 SNX2 SNX3 SNX30 SNX5 SNX6 SNX9 SORT1 SPRYD7 SQSTM1 SRPK1 ST13 STAMBPL1 STIP1 STK26 STOM STON2 STRAP STUB1 STX10 STX12 STX4 STX6 STX7 STX8 STXBP3 SWAP70 SYNCRIP SYNGR2 SYNGR3 SYNRG SYPL1 TAGLN2 TAOK3 TARS1 TBC1D4 TBC1D5 TCEA1 TCP1 TFRC TGOLN2 THUMPD1 TKT TMEM106B TMEM179B TMEM50A TMEM63B TMEM87A TPD52 TPD52L1 TPD52L2 TPI1 TPP2 TRAPPC11 TRAPPC12 TRAPPC3 TRAPPC5 TRAPPC8 TRIP10 TSR1 TUBB TUBB4B TUBB6 TXNL1 UBQLN1 UCHL5 UGP2 USP14 VAC14 VAMP3 VAMP4 VAMP7 VAMP8 VANGL1 VAT1 VCP VIPAS39 VLDLR VPS26A VPS29 VPS35 VPS45 VTI1A VTI1B WDFY1 WDR11 WDR77 XRCC6 YARS1 YBX1 YBX3 YES1 YIPF6 YWHAB YWHAE YWHAG YWHAH YWHAQ YWHAZ

Column: pbio.2004411.s004.xlsx-FINAL_DATA-Gene_names
Genes (675): AARS1 ABCB6 ABCE1 ABCF1 ABCG2 ACP2 ACTR3 ADAM15 ADAM9 ADRM1 ADSL AFG2A AFG2B AFTPH AGL AGTRAP AHCY AHCYL1 AIMP1 ALDH16A1 ALDH3B1 ALDOA ALDOC ALPP AMPD2 ANP32A ANXA1 ANXA11 ANXA2 ANXA4 ANXA5 ANXA6 ANXA7 AP1B1 AP1G1 AP1M1 AP1S1 AP1S2 AP2A1 AP2A2 AP2B1 AP2M1 AP3B1 AP3D1 AP3M1 AP3S1 AP4B1 AP4E1 AP4M1 APEX1 ARCN1 ARF3 ARFIP1 ARFIP2 ARHGAP1 ARHGAP17 ARPC1B ARPC4 ARRDC1 ASS1 ATG9A ATL2 ATP11C ATP1A1 ATP1B1 ATP1B3 ATP2B1 ATP2C1 ATP6V0A1 ATP6V0A2 ATP6V0D1 ATP6V1A BAG2 BAIAP2L1 BASP1 BCAM BLOC1S1 BLOC1S3 BLOC1S4 BLOC1S5 BSG BTF3 BUB3 BYSL BZW1 BZW2 C17orf75 CACYBP CAP1 CAPG CAPZA1 CAPZB CCDC124 CCT2 CCT3 CCT4 CCT5 CCT6A CCT7 CCT8 CD109 CD44 CD47 CD55 CD59 CD63 CD81 CD9 CDC42 CFL1 CLCN7 CLIC1 CLINT1 CLTA CLTB CLTC CLTCL1 CNP COPA COPB1 COPB2 COPE COPG2 COPS3 COPS4 CPD CPNE3 CPNE8 CSE1L CTNND1 CTSD CUL1 CXADR CYFIP1 DARS1 DCTN2 DDB1 DDX19A DDX20 DDX3X DENND4C DERA DHX9 DLAT DMD DNAJA1 DNAJA2 DNAJB1 DNAJC13 DNAJC2 DNAJC6 DNAJC7 DNASE2 DNM1L DNM2 DPYSL2 DSG2 DTNBP1 ECPAS EDIL3 EEF1A1 EEF1B2 EEF1E1 EEF1G EEF2 EGFR EHD1 EHD2 EHD4 EIF1AX EIF2A EIF2D EIF2S1 EIF2S2 EIF2S3 EIF3A EIF3C EIF3D EIF3E EIF3F EIF3G EIF3I EIF3J EIF3K EIF3L EIF3M EIF4A1 EIF4B EIF4G2 EIF5A EIF6 EML4 ENO1 EPB41L2 EPM2A EPRS1 ETF1 EZR F11R FAM91A1 FARP1 FARSA FARSB FASN FEN1 FERMT2 FKBP3 FKBP4 FLOT1 FLOT2 FNBP1L FSCN1 FYN G6PD GAK GALNT2 GAPDH GAPVD1 GBF1 GDI2 GEMIN4 GEMIN5 GFPT1 GGA2 GLG1 GNA11 GNA13 GNAI1 GNAI2 GNAI3 GNAQ GNAS GNB1 GNB2 GNG12 GNL1 GOLIM4 GOLM1 GPI GYS1 HARS1 HDLBP HEATR5B HIP1 HIP1R HLA-A HNRNPC HNRNPK HNRNPU HOMER3 HPD HSP90AA1 HSP90AB1 HSP90B1 HSPA1A HSPA4 HSPA5 HSPA8 HSPD1 HSPH1 HTATIP2 IARS1 ICAM1 IGF2R ILF2 ILF3 IMPDH1 IMPDH2 IPO5 IPO7 IPO9 IQGAP1 IST1 ITGAV ITGB1 ITGB5 KARS1 KIAA0319L KIF13A KIF5B KLC1 KPNB1 KRAS L1CAM LAMP1 LANCL1 LARP1 LARS1 LASP1 LDHA LDHB LDLR LLGL2 LMAN2 LMBRD2 LNPEP LRRC47 LTV1 LYN M6PR MAP4 MARCKS MARCKSL1 MCAM MCM3 MELTF MET METAP1 MSN MTHFD1 MTMR6 MYO1B MYO1C MYO1E MYOF NAA10 NAA15 NAA16 NAA20 NAA25 NAA30 NAA50 NACA NAP1L4 NAPA NAPG NARS1 NCKAP1 NCSTN NECTIN2 NHERF1 NME1-NME2 NMT1 NOB1 NOTCH2 NPC1 NPR1 NRAS NSF NUCLEOLIN NUMB OCRL P4HB PA2G4 PAAF1 PABPC1 PACSIN2 PACSIN3 PAICS PALM PCBP1 PCBP2 PCDH7 PCYT1A PDAP1 PDCD4 PDCD6 PDCD6IP PDIA3 PFKL PFKM PGK1 PHGDH PHKA2 PHKB PHKG2 PI4K2A PICALM PIK3C2A PKM PKN2 PLA2G4A PLCB3 PLOD2 PLS3 PLXNA1 PLXNB2 POR PPAT PPIB PPP1CB PPP1R3D PPP2R1A PRDX6 PRMT5 PRPS1 PRPS2 PRPSAP1 PRPSAP2 PRSS56 PSAT1 PSMA1 PSMA2 PSMA3 PSMA4 PSMA5 PSMA6 PSMA7 PSMB1 PSMB2 PSMB3 PSMB4 PSMB5 PSMB6 PSMB7 PSMC1 PSMC2 PSMC3 PSMC4 PSMC5 PSMC6 PSMD1 PSMD11 PSMD12 PSMD13 PSMD14 PSMD2 PSMD4 PSMD6 PSMD7 PSMD8 PSME1 PSME2 PSME4 PTGFRN PTP4A1 PTPN11 PTPN9 PVR PYGB PYGL RAB10 RAB11B RAB12 RAB13 RAB14 RAB1A RAB1B RAB23 RAB2A RAB34 RAB35 RAB3GAP1 RAB3GAP2 RAB4A RAB4B RAB5B RAB5C RAB7A RAB8A RAB9A RABGEF1 RAC1 RACK1 RAD23B RALA RALB RAP1B RARS1 RBX1 RCC2 RDX RHOA RHOB RHOG RIOK2 ROCK2 ROR2 RPL10 RPL10A RPL11 RPL12 RPL13 RPL13A RPL15 RPL17 RPL18A RPL19 RPL21 RPL22 RPL23 RPL23A RPL24 RPL26 RPL27 RPL27A RPL28 RPL29 RPL3 RPL30 RPL31 RPL32 RPL34 RPL35 RPL35A RPL36 RPL36A RPL37A RPL4 RPL5 RPL6 RPL7 RPL7A RPL8 RPL9 RPLP0 RPS10 RPS11 RPS12 RPS13 RPS14 RPS16 RPS17 RPS18 RPS19 RPS2 RPS20 RPS21 RPS23 RPS24 RPS25 RPS26 RPS27 RPS27A RPS28 RPS3 RPS3A RPS4X RPS5 RPS6 RPS7 RPS8 RPS9 RPSA RPTOR RRAS2 RTCB RUSC1 RUVBL1 RUVBL2 SBDS SCAMP1 SCAMP2 SCAMP3 SCARB1 SCARB2 SCRIB SCYL2 SDCBP SEC13 SEC22B SEC23A SEC23IP SEC24C SEC31A SERBP1 SERPINH1 SH3GLB1 SKIC3 SLC12A4 SLC16A1 SLC16A3 SLC1A4 SLC1A5 SLC29A1 SLC2A1 SLC2A3 SLC30A1 SLC35B2 SLC38A1 SLC3A2 SLC44A2 SLC7A5 SMC4 SNAP23 SNAP29 SNAPIN SND1 SNX1 SNX2 SNX3 SNX30 SNX5 SNX6 SNX9 SPRYD7 SQSTM1 SRPK1 ST13 STAMBPL1 STIP1 STK26 STOM STON2 STRAP STUB1 STX10 STX12 STX4 STX6 STX7 STX8 STXBP3 SWAP70 SYNCRIP SYNGR2 SYNGR3 SYNRG SYPL1 TAGLN2 TAOK3 TARS1 TBC1D4 TCEA1 TCP1 TFRC TGOLN2 THUMPD1 TKT TMEM106B TMEM179B TMEM50A TMEM63B TMEM87A TPD52 TPD52L1 TPD52L2 TPI1 TPP2 TRAPPC11 TRAPPC12 TRAPPC3 TRAPPC5 TRAPPC8 TRIP10 TSR1 TUBB TUBB4B TUBB6 TXNL1 UBQLN1 UCHL5 UGP2 USP14 VAC14 VAMP3 VAMP4 VAMP7 VAMP8 VANGL1 VAT1 VCP VIPAS39 VLDLR VPS26A VPS29 VPS35 VPS45 VTI1A VTI1B WDFY1 WDR11 WDR77 XRCC6 YARS1 YBX1 YBX3 YES1 YIPF6 YWHAB YWHAE YWHAG YWHAH YWHAQ YWHAZ

Column: pbio.2004411.s005.xlsx-SPG_15_PD_data_with_imputation-Gene_names
Caption: (IGF2R) as one of its top hits from SH-SY5Y neuroblastoma cells (Fig 8A and **S3 Data**)  Data from the SPG15/GST pulldown experiments used to generate Fig 8A.Note that SPG15 was identified by its alternative name, ZFYVE26. SPG, spastic paraplegia gene.(XLSX)  Click here for additional data file
Genes (59): ACSL3 AP5B1 ATP2A2 ATP5F1A CAD CBR1 CLTC COPA CPT1A DBH DPYSL3 DYNC1H1 EEF1A2 EEF1G EPRS1 FASN FLNA GCN1 GRPEL1 GSTA4 GSTM2 GSTM3 GSTP1 HNRNPM HSP90AB1 HSPA5 HSPA8 HSPA9 HSPD1 IGF2R KRT1 KRT2 LANCL1 LMNA LPCAT2 LRPPRC MCM7 MFAP1 PKM PRKDC PUF60 RPS18 RPS19 RPS3 RTL1 RUVBL2 SLC25A6 SNRNP200 SPTBN1 SRPRA TUBA1B TUBB TUBB2B TUBB4B TUFM VIM XPO1 YWHAQ ZFYVE26

Column: pbio.2004411.s003.xlsx-Organellar_maps_data-Gene_names
Caption: the MR plot in which significant changes are located (R score > 0); see **S1 Data**  Data from full proteome analyses and organellar mapping.This table also contains the complete results of the dynamic organellar maps MR plot analysis and the GO-term enrichment analysis of proteins shifting in response to AP-5 ablation. AP, adaptor protein.(XLSX)  Click here for additional data file
Genes (1998): AAAS AARS1 AARS2 ABCB6 ABCB7 ABCC1 ABCC2 ABCC4 ABCD1 ABCD3 ABCE1 ABCF1 ABCF2 ABCF3 ABCG2 ABHD10 ABHD16A ABI1 ACAA1 ACAA2 ACACA ACAD9 ACADM ACADSB ACADVL ACAT1 ACAT2 ACLY ACO2 ACOT13 ACOT2 ACOT9 ACOX1 ACP2 ACSF2 ACSF3 ACSL3 ACSL4 ACTB ACTG1 ACTN1 ACTN4 ACTR1A ACTR2 ACTR3 ADAM9 ADAR ADGRG2 ADPGK AFAP1 AFG2A AFG2B AFG3L2 AGL AGO2 AGPS AGRN AHCY AHCYL1 AHNAK AHNAK2 AHSA1 AIFM1 AIFM2 AIMP1 AIMP2 AK2 AK4 AKAP13 AKR1B1 ALDH18A1 ALDH3A2 ALDH3B1 ALDH5A1 ALDH6A1 ALDH7A1 ALDH9A1 ALDOA ALDOC ALG1 ALG5 ALYREF ANAPC7 ANKFY1 ANKHD1 ANKLE2 ANKRD17 ANKZF1 ANLN ANP32A ANP32B ANTXR1 ANXA1 ANXA11 ANXA5 ANXA6 AP1B1 AP1G1 AP1M1 AP2A1 AP2A2 AP2B1 AP2M1 AP3B1 AP3D1 AP3M1 APEX1 API5 APLP2 APMAP APOBEC3C APRT AQR ARCN1 ARF1 ARF4 ARFGAP1 ARFGAP2 ARFGEF2 ARHGAP1 ARHGAP17 ARHGDIA ARHGEF2 ARL1 ARL6IP5 ARL8A ARPC1B ARPC2 ARPC3 ARPC4 ARPC5 ARPC5L ASCC3 ASNS ASPH ASS1 ATAD1 ATAD3A ATAD3B ATIC ATL2 ATL3 ATP11C ATP13A1 ATP1A1 ATP1B1 ATP1B3 ATP2A2 ATP2B1 ATP2C1 ATP5F1A ATP5F1B ATP5F1C ATP5ME ATP5MG ATP5PB ATP5PD ATP5PO ATP6AP1 ATP6AP2 ATP6V0A1 ATP6V0A2 ATP6V0C ATP6V0D1 ATP6V1A ATP6V1B2 ATP6V1C1 ATP9A ATPAF1 ATXN10 ATXN2 ATXN2L AUP1 B2M B4GALT1 B4GAT1 BAG2 BAIAP2 BAIAP2L1 BANF1 BASP1 BCAP31 BCAS2 BCCIP BCKDHA BCKDHB BCL2L13 BCLAF1 BET1 BIN1 BLMH BPNT2 BRIX1 BSG BST2 BTF3 BTF3L4 BUB3 BUD31 BYSL BZW1 BZW2 C17orf75 C1QBP C8orf33 CAB39 CACYBP CAD CALD1 CALM1 CALR CALU CAMK2D CAMK2G CAND1 CANX CAP1 CAPG CAPNS1 CAPRIN1 CAPZA1 CAPZA2 CAPZB CARMIL1 CARS1 CARS2 CAST CAT CAV1 CAVIN1 CAVIN3 CBR1 CC2D1A CCDC124 CCDC47 CCDC51 CCNB1 CCT2 CCT3 CCT4 CCT5 CCT6A CCT7 CCT8 CD109 CD2AP CD44 CD55 CD59 CD63 CD9 CDC123 CDC27 CDC37 CDC42 CDC42BPB CDC42EP4 CDC50A CDC5L CDK1 CDK12 CDK2 CDK5RAP3 CDV3 CELF1 CENPF CEP170 CEP55 CFL1 CHCHD3 CHID1 CHLSN CHMP4B CHORDC1 CIRBP CISD1 CISD2 CIT CKAP2 CKAP4 CKAP5 CKB CKMT1A CLASP1 CLASP2 CLCC1 CLCN7 CLIC1 CLIC4 CLINT1 CLPB CLPTM1 CLPTM1L CLPX CLTA CLTC CLU CLUH CMPK1 CMSS1 CNBP CNOT1 CNOT10 CNOT11 CNOT12 CNOT2 CNOT3 CNOT7 CNOT8 CNOT9 CNP CNPY2 CNPY3 COASY COBL COL12A1 COL5A1 COLGALT1 COMT COPA COPB1 COPB2 COPE COPG1 COPG2 COPS2 COPS4 COPS5 COPZ1 CORO1B CORO1C COTL1 COX4I1 COX5A COX6B1 COX6C CPD CPNE3 CPNE8 CPOX CPS1 CPSF6 CPSF7 CPT1A CPT2 CRELD2 CRIP1 CRIP2 CRTAP CRYZ CS CSDE1 CSE1L CSK CSNK1A1 CSNK2A2 CSNK2B CSRP1 CTNNA1 CTNND1 CTPS1 CTSA CTSB CTSC CTSD CTSZ CTTN CUL1 CUL2 CUL3 CUL4A CWF19L1 CYB5B CYB5R1 CYB5R3 CYC1 CYCS CYFIP1 CYP51A1 CYRIB DAB2 DAG1 DAP DAP3 DARS1 DARS2 DAZAP1 DBN1 DBR1 DBT DCAKD DCP1A DCTN1 DCTN2 DCTN4 DDAH1 DDB1 DDOST DDR2 DDRGK1 DDX1 DDX17 DDX18 DDX19A DDX20 DDX21 DDX23 DDX24 DDX28 DDX39B DDX3X DDX46 DDX47 DDX5 DDX56 DDX6 DECR1 DENND4C DERA DHCR24 DHCR7 DHODH DHRS4 DHRS7 DHTKD1 DHX15 DHX16 DHX29 DHX30 DHX36 DHX57 DHX8 DHX9 DIAPH1 DIAPH3 DIMT1 DIP2B DKC1 DLAT DLD DLG1 DLG5 DLST DNAAF10 DNAJA1 DNAJA2 DNAJA3 DNAJB1 DNAJB11 DNAJB12 DNAJB4 DNAJC10 DNAJC11 DNAJC13 DNAJC2 DNAJC3 DNAJC7 DNAJC8 DNAJC9 DNASE2 DNM1L DNM2 DNMT1 DOCK1 DOCK5 DOCK7 DOCK9 DPM1 DRG1 DRG2 DSG2 DSP DST DSTN DTYMK DUSP12 DYNC1H1 DYNC1I2 DYNC1LI1 DYNC1LI2 DYNLL1 DYNLT3 EBNA1BP2 EBP ECE1 ECH1 ECHDC1 ECHS1 ECI1 ECI2 ECPAS ECSIT ECT2 EDC3 EDC4 EDF1 EEF1B2 EEF1D EEF1E1 EEF1G EEF2 EEFSEC EFHD2 EFTUD2 EGFR EHD1 EHD2 EHD4 EIF1 EIF2A EIF2AK2 EIF2AK4 EIF2B1 EIF2B2 EIF2B3 EIF2B5 EIF2D EIF2S1 EIF2S2 EIF2S3 EIF3A EIF3B EIF3D EIF3E EIF3F EIF3G EIF3H EIF3I EIF3J EIF3K EIF3L EIF3M EIF4A1 EIF4A2 EIF4A3 EIF4B EIF4E EIF4E2 EIF4ENIF1 EIF4G1 EIF4G2 EIF4H EIF5 EIF5B EIF6 ELAC2 ELAVL1 ELMO2 ELOC ELOVL5 ELP1 EMC1 EMC2 EMC7 EMD EMG1 EML4 ENAH ENDOD1 ENO1 EPB41L1 EPB41L2 EPHX1 EPPK1 EPRS1 EPS15L1 ERAL1 ERAP1 ERC1 ERCC3 ERGIC1 ERGIC2 ERGIC3 ERH ERLIN1 ERLIN2 ERMP1 ERO1A ERP29 ERP44 ESYT1 ESYT2 ETF1 ETFA ETFB ETHE1 EWSR1 EXOC1 EXOC2 EXOC3 EXOC4 EXOC5 EXOC7 EXOC8 EZR FADS1 FAF2 FAM114A2 FAM120A FAM20B FAM91A1 FANCI FAR1 FARP1 FARSA FARSB FASN FASTKD2 FASTKD4 FAU FDFT1 FDPS FECH FEN1 FERMT2 FH FHL2 FIS1 FKBP10 FKBP15 FKBP2 FKBP3 FKBP4 FKBP8 FKBP9 FLAD1 FLII FLNA FLNB FLOT1 FLOT2 FLYWCH2 FMNL1 FMR1 FNDC3B FOCAD FSCN1 FTH1 FTSJ3 FUBP1 FUBP3 FUS FXR1 FXR2 FYN G3BP1 G3BP2 G6PD GAA GALNT2 GALNT6 GALNT7 GANAB GAPDH GART GATD3 GBA1 GBF1 GCC2 GCN1 GDI2 GEMIN4 GEMIN5 GET3 GFM1 GFPT1 GGH GIGYF2 GLB1 GLG1 GLO1 GLRX3 GLS GMPS GNA11 GNA13 GNAI2 GNAI3 GNAS GNB1 GNB2 GNB4 GNG12 GNL3 GNPAT GNS GOLGA2 GOLGA4 GOLGB1 GOLIM4 GORAB GORASP2 GOSR1 GOSR2 GOT2 GPD2 GPI GPKOW GPRC5A GPX8 GRB2 GRHPR GRPEL1 GRSF1 GRWD1 GSK3B GSPT1 GSR GSTK1 GTF2F1 GTF2F2 GTF2I GTPBP1 GTPBP10 GTPBP4 GUSB GYG1 GYS1 H1-2 H3C15 H4C1 HACD3 HACL1 HACL2 HADH HADHA HADHB HAGH HARS1 HBS1L HCCS HCFC1 HDGF HDHD5 HDLBP HEATR1 HERC5 HEXA HEXB HGS HIBADH HIBCH HINT1 HINT2 HK2 HLA-A HLA-C HLTF HM13 HMCES HMGB2 HMOX2 HNRNPA0 HNRNPA2B1 HNRNPA3 HNRNPAB HNRNPC HNRNPD HNRNPDL HNRNPF HNRNPH1 HNRNPH3 HNRNPK HNRNPL HNRNPLL HNRNPM HNRNPR HNRNPU HNRNPUL1 HPD HPDL HSD17B10 HSD17B11 HSD17B12 HSD17B4 HSDL2 HSP90AA1 HSP90AB1 HSP90B1 HSPA14 HSPA4 HSPA4L HSPA5 HSPA8 HSPA9 HSPB1 HSPD1 HSPE1 HSPH1 HTATIP2 HUWE1 HYOU1 IARS1 IARS2 ICAM1 IDE IDH1 IDH2 IDH3A IDH3B IDH3G IDI1 IFI30 IFITM3 IGF2BP1 IGF2BP2 IGF2BP3 IGF2R IKBIP ILF2 ILF3 ILK IMMT IMPDH2 INF2 IPO5 IPO7 IQGAP1 IST1 ITCH ITGA3 ITGAV ITGB1 ITGB5 ITPR1 ITPR3 IVD JAK1 JUP KARS1 KHDRBS1 KHSRP KIF11 KIF14 KIF1C KIF23 KIF2A KIF2C KIF5B KIFC3 KPNA2 KPNA3 KPNA4 KPNA6 KPNB1 KRAS KRT18 KTN1 KYNU L1CAM L2HGDH LACTB2 LAMA1 LAMB1 LAMC1 LAMP1 LAMP2 LAMTOR1 LAMTOR2 LAMTOR3 LAMTOR5 LANCL1 LAP3 LARP1 LARP4 LARP4B LARS1 LARS2 LASP1 LBR LCLAT1 LDHA LDHB LDLR LETM1 LGALS1 LGALS3 LGALS3BP LGMN LIFR LIMA1 LIMCH1 LIMS1 LIN7C LMAN1 LMAN2 LMAN2L LMNA LMO7 LNPEP LONP1 LONP2 LPCAT1 LPGAT1 LRCH3 LRP8 LRPAP1 LRPPRC LRRC40 LRRC47 LRRC59 LRRC8D LRRFIP1 LSG1 LSM12 LSM14A LSM2 LSM4 LSS LTA4H LTN1 LUC7L2 LUC7L3 LUZP1 LYN M6PR MACF1 MAGED2 MAN2A1 MAN2B1 MANF MAP2K1 MAP3K20 MAP4 MAP4K4 MAP7 MAP7D3 MAPRE1 MARCKS MARK2 MAT2A MATR3 MBNL1 MBOAT7 MCAM MCAT MCCC2 MCFD2 MCM3 MCM4 MCM5 MCM6 MCM7 MCTS1 MDH1 MDH2 ME2 MESD MET METAP1 METAP2 METTL13 MGST3 MIA2 MIA3 MID1 MINPP1 MIPEP MISP MLEC MLH1 MLKL MMP15 MOGS MOSPD2 MOV10 MPP7 MPRIP MPST MPZL1 MRC2 MRPL1 MRPL10 MRPL12 MRPL13 MRPL15 MRPL19 MRPL3 MRPL37 MRPL39 MRPL4 MRPL44 MRPL45 MRPL46 MRPL49 MRPL50 MRPL9 MRPS10 MRPS16 MRPS18B MRPS2 MRPS22 MRPS23 MRPS26 MRPS27 MRPS31 MRPS34 MRPS35 MRPS5 MRPS7 MRPS9 MRRF MRTO4 MSH2 MSH3 MSH6 MSI2 MSLN MSN MT-CO2 MT-ND4 MTARC1 MTARC2 MTCH2 MTDH MTHFD1 MTHFD1L MTHFD2 MTOR MTPAP MTREX MTX2 MVP MYBBP1A MYCBP2 MYDGF MYH10 MYH9 MYL6 MYO1B MYO1C MYO1E MYO5A MYOF MYPN MZT2B NAA10 NAA15 NAA25 NAA35 NAA50 NACA NAGLU NAMPT NAP1L1 NAP1L4 NAPA NAPG NARS1 NARS2 NAT10 NAV1 NAXE NBAS NCAPD2 NCAPG NCAPG2 NCAPH NCBP1 NCEH1 NCKAP1 NCLN NCSTN NDUFA10 NDUFA5 NDUFA8 NDUFA9 NDUFAB1 NDUFAF2 NDUFB10 NDUFS1 NDUFS2 NDUFS3 NDUFV1 NDUFV2 NEDD1 NELFA NELFB NELFE NEMF NENF NF1 NFS1 NHERF1 NHERF2 NHSL3 NIBAN2 NIFK NIPSNAP1 NIT2 NLN NMD3 NME1 NMT1 NOA1 NOB1 NOLC1 NONO NOP16 NOP2 NOP56 NOP58 NOSIP NPC1 NPC2 NPEPPS NPLOC4 NPM1 NPM3 NPR3 NPTN NPTX1 NQO1 NRAS NSDHL NSF NSUN2 NT5C3A NT5DC2 NTPCR NUCB1 NUCB2 NUCLEOLIN NUDC NUDT21 NUDT5 NUDT9 NUFIP2 NUP133 NUP155 NUP160 NUP205 NUP210 NUP214 NUP62 NUP88 NUP93 NUP98 NXF1 OARD1 OAS3 OAT OCIAD1 OCRL OGDH OGT OLA1 OPA1 OSBP OSBPL10 OSBPL8 OSBPL9 OTUD6B OXCT1 OXSR1 P3H1 P4HA1 P4HB PA2G4 PABPC4 PACSIN2 PACSIN3 PAFAH1B1 PAICS PAIP1 PAK2 PAK4 PALLD PAPSS2 PARK7 PARP1 PARP9 PARVA PATL1 PAWR PC PCBP1 PCBP2 PCID2 PCK2 PCM1 PCMT1 PCNA PCYOX1 PDAP1 PDCD10 PDCD4 PDCD5 PDCD6 PDCD6IP PDHA1 PDHB PDHX PDIA3 PDIA4 PDIA6 PDLIM1 PDLIM5 PDLIM7 PDS5A PEBP1 PEG10 PELO PEX14 PFAS PFDN5 PFDN6 PFKL PFKM PFKP PFN1 PGAM1 PGAM5 PGD PGK1 PGM1 PGRMC1 PGRMC2 PHB1 PHB2 PHGDH PI4K2A PI4KA PICALM PIGG PIGK PIGS PIGT PIK3C2A PIK3C3 PIK3R4 PIN4 PITRM1 PKM PKN2 PKP3 PLAA PLBD2 PLCB3 PLEC PLIN3 PLK1 PLOD1 PLOD2 PLOD3 PLRG1 PLS3 PLXNB2 PMPCA PMPCB PNPLA4 PNPLA6 PNPT1 PODXL POFUT1 POGLUT1 POGLUT2 POGLUT3 POLD1 POLDIP2 POLDIP3 POLE POLR2A POLRMT PON2 POP1 POR PPA1 PPA2 PPFIBP1 PPIA PPIB PPID PPIF PPP1CA PPP1CB PPP1R12A PPP2CB PPP2R1A PPP2R5C PPP2R5D PPT1 PPT2 PQBP1 PRC1 PRCP PRDX1 PRDX2 PRDX3 PRDX4 PRDX5 PRDX6 PREB PREPL PRKACB PRKAR1A PRKAR2A PRKCSH PRKDC PRKRA PRMT1 PRMT5 PRORP PRPF19 PRPF3 PRPF31 PRPF4 PRPF6 PRPF8 PRPS1 PRPSAP1 PRRC1 PRRC2A PRRC2B PRRC2C PRSS21 PRSS23 PRSS56 PSAP PSAT1 PSMA1 PSMA2 PSMA3 PSMA4 PSMA5 PSMA6 PSMA7 PSMB1 PSMB3 PSMB4 PSMB5 PSMB6 PSMB7 PSMC1 PSMC2 PSMC3 PSMC4 PSMC5 PSMC6 PSMD1 PSMD11 PSMD12 PSMD13 PSMD2 PSMD3 PSMD4 PSMD6 PSMD7 PSMD8 PSME1 PSME2 PSME3 PTBP1 PTBP3 PTCD1 PTCD3 PTGES2 PTGES3 PTGFRN PTK2 PTP4A1 PTPN1 PTPN11 PTPRF PTPRJ PTPRS PTRH2 PUF60 PUM1 PUM2 PURA PUS1 PUS7 PVR PXDN PYCR1 PYCR2 PYGB PYM1 QPCTL QSOX2 RAB10 RAB11B RAB11FIP1 RAB12 RAB13 RAB14 RAB17 RAB18 RAB1A RAB1B RAB20 RAB21 RAB22A RAB23 RAB2A RAB31 RAB32 RAB34 RAB35 RAB3GAP1 RAB3GAP2 RAB4A RAB5A RAB5B RAB5C RAB6A RAB7A RAB8A RAB9A RACGAP1 RACK1 RAD23B RAE1 RAI14 RALA RALY RAN RANBP1 RANBP2 RANGAP1 RAP1B RAP2C RAPH1 RARS1 RAVER1 RBBP7 RBM12 RBM14 RBM22 RBM28 RBM3 RBM39 RBM4 RBM47 RBMS2 RBMX RCC2 RCN1 RCN2 RCN3 RDH11 RDH13 RDX RECQL REEP5 RETSAT RFC2 RFC3 RFC4 RFC5 RHEB RHOA RHOB RHOG RHOT1 RMDN1 RMDN3 RNF213 RNH1 ROCK2 ROR2 RPA1 RPAP3 RPF2 RPL10 RPL10A RPL11 RPL12 RPL13 RPL13A RPL14 RPL15 RPL17 RPL18 RPL18A RPL19 RPL21 RPL22 RPL22L1 RPL23 RPL23A RPL24 RPL26 RPL27 RPL27A RPL28 RPL29 RPL3 RPL30 RPL31 RPL32 RPL34 RPL35 RPL35A RPL36 RPL36A RPL37A RPL38 RPL4 RPL5 RPL6 RPL7 RPL7A RPL8 RPL9 RPLP2 RPN1 RPN2 RPS10 RPS11 RPS12 RPS13 RPS14 RPS15 RPS15A RPS16 RPS17 RPS18 RPS19 RPS2 RPS20 RPS21 RPS23 RPS24 RPS25 RPS27L RPS28 RPS29 RPS3 RPS3A RPS4X RPS5 RPS6 RPS7 RPS8 RPS9 RPSA RPTOR RRAS2 RRBP1 RRM1 RRS1 RSL1D1 RSU1 RTCA RTCB RTN3 RTN4 RTN4IP1 RTRAF RUVBL1 RUVBL2 S100A10 S100A11 S100A13 S100A4 S100A6 SACM1L SAMD4B SAMM50 SARNP SARS2 SART1 SBDS SCAMP1 SCAMP3 SCARB1 SCARB2 SCD SCFD1 SCP2 SCRIB SCYL1 SCYL2 SDCBP SDF2L1 SDF4 SDHA SDHB SEC11A SEC13 SEC22B SEC23A SEC23B SEC23IP SEC24A SEC24B SEC24C SEC24D SEC31A SEC61A1 SEC63 SEH1L SEPTIN10 SEPTIN11 SEPTIN6 SEPTIN7 SEPTIN8 SEPTIN9 SERBP1 SERPINB6 SERPINH1 SETD3 SF1 SF3A1 SF3A3 SF3B1 SF3B2 SF3B3 SF3B4 SFN SFPQ SFXN1 SFXN3 SH2D4A SH3D19 SH3GLB1 SH3KBP1 SH3PXD2B SHMT1 SHMT2 SHOC2 SKIC2 SKIC3 SKIC8 SKP1 SLC12A4 SLC16A1 SLC16A3 SLC1A4 SLC1A5 SLC25A1 SLC25A10 SLC25A11 SLC25A12 SLC25A13 SLC25A24 SLC25A3 SLC25A5 SLC25A6 SLC27A2 SLC2A1 SLC30A1 SLC35B2 SLC38A1 SLC38A2 SLC39A10 SLC3A2 SLC7A1 SLC7A5 SLIRP SMC1A SMC2 SMC3 SMC4 SMCHD1 SMG1 SMU1 SNAP23 SNAP29 SNCG SND1 SNRNP200 SNRNP40 SNRNP70 SNRPA SNRPC SNRPD3 SNTB2 SNW1 SNX1 SNX12 SNX2 SNX27 SNX3 SNX5 SNX6 SNX9 SOAT1 SOD1 SOD2 SORBS2 SORD SPAST SPATS2 SPATS2L SPCS2 SPCS3 SPECC1 SPECC1L SPG21 SPG7 SPR SPRYD7 SPTAN1 SPTBN1 SPTBN2 SPTLC1 SPTLC2 SQSTM1 SRP14 SRP19 SRP54 SRP68 SRP72 SRP9 SRPK1 SRPK2 SRPRA SRPRB SRRM2 SRRT SRSF1 SRSF11 SRSF2 SRSF3 SRSF6 SRSF7 SSB SSBP1 SSR1 SSR4 SSRP1 STAM STAU2 STIM1 STIP1 STK26 STOM STOML2 STRAP STRN STT3A STT3B STX10 STX12 STX16 STX5 STX6 STX7 STXBP1 STXBP3 SUB1 SUCLA2 SUCLG1 SUCLG2 SUMF2 SUPT16H SUPV3L1 SURF4 SWAP70 SYMPK SYNCRIP SYPL1 TACC2 TACO1 TAGLN2 TALDO1 TANC1 TAOK1 TAOK3 TAP1 TAP2 TAPBP TARDBP TARS1 TARS2 TBC1D10B TBL2 TCEA1 TCF25 TCOF1 TCP1 TDRD3 TECR TEX10 TFAM TFB2M TFCP2 TFRC TGFBR1 THEM6 THOC2 THOC6 THRAP3 TIA1 TIAL1 TIMM13 TIMM44 TIMM50 TIMM8A TKT TLN1 TM9SF2 TM9SF3 TM9SF4 TMED1 TMED10 TMED2 TMED3 TMED4 TMED5 TMED9 TMEM165 TMEM205 TMEM214 TMEM33 TMEM43 TMEM87A TMOD3 TMPO TMX1 TMX2 TMX3 TNFRSF10A TNPO1 TNPO3 TNS1 TNS3 TOE1 TOMM22 TOMM34 TOMM40 TOMM70 TOP2A TOP3B TOR1A TOR1AIP2 TPBG TPD52 TPD52L2 TPI1 TPM3 TPP2 TPR TPT1 TRA2B TRAF4 TRAP1 TRAPPC11 TRAPPC3 TRAPPC4 TRAPPC8 TRIM25 TRIM27 TRIM28 TRIM29 TRIOBP TRIP11 TRIP13 TRMT10C TSFM TSLIG3A TSLIG3B TSN TTF2 TTI1 TTK TUBA1B TUBA1C TUBB TUBB4B TUBB6 TUBG1 TUBGCP2 TUBGCP3 TUBGCP4 TUFM TUT4 TWF1 TXLNA TXLNG TXN TXNDC12 TXNDC5 TXNL1 TXNRD1 TXNRD2 TYMS U2AF1 U2AF2 UBA1 UBAP2 UBAP2L UBE2G2 UBE2I UBE2V2 UBR4 UBTF UBXN4 UCHL5 UFD1 UFL1 UFM1 UFSP2 UGGT1 UGP2 UMPS UNC45A UNG UPF1 UPF2 UPF3B UQCRB UQCRC1 UQCRC2 URI1 USO1 USP10 USP14 USP39 USP5 USP7 USP8 UTP20 VAC14 VAMP3 VAMP7 VAMP8 VAPA VAPB VARS1 VASP VAT1 VBP1 VCL VCP VDAC1 VDAC2 VDAC3 VIM VLDLR VPS11 VPS13C VPS16 VPS18 VPS26A VPS26B VPS28 VPS29 VPS33A VPS35 VPS39 VPS45 VPS50 VPS52 VPS53 VRK2 VTI1B VWA8 WARS1 WASF2 WASHC4 WASHC5 WASL WBP11 WDFY1 WDR1 WDR11 WIPF2 WLS WNK1 WWP2 XAB2 XPNPEP3 XPO1 XPO5 XRCC5 XRCC6 XRN1 YARS1 YARS2 YBX1 YBX3 YES1 YIF1B YIPF5 YME1L1 YTHDC2 YTHDF1 YTHDF2 YTHDF3 YWHAB YWHAE YWHAG YWHAH YWHAQ YWHAZ ZC3H15 ZC3H7A ZC3H7B ZC3HAV1 ZMPSTE24 ZNF207 ZNF598 ZNF622 ZW10
